Gene lists read by software from the paper's tables and supplementary files (Rummagene). Names were converted to human gene symbols, whatever the organism studied; row order is not kept.

Genes (14): ABAT ACAA2 APOA4 BHMT CLIC1 FABP1 GSN HMGCS2 MSN PKM PPA1 SERPINH1 SFN STIP1
Column: zjw2661.pdf-2-Gene_name

Genes (10): APOA4 BHMT CLIC1 FABP1 GSN PKM PPA1 SERPINH1 SFN STIP1
Column: supp_M113.034942_mcp.M113.034942-9.pdf-0-Antibody
Caption: Supplemental Data

Genes (8): CLIC1 GSN MSN PKM PPA1 SERPINH1 SFN STIP1
Column: supp_M113.034942_mcp.M113.034942-10.pdf-0-Unnamed_1
Caption: Supplemental Data

Genes (5): ABAT ACAA2 BHMT FABP1 HMGCS2
Column: supp_M113.034942_mcp.M113.034942-10.pdf-1-Unnamed_1
Caption: Supplemental Data

Paper: PMC4188994
